Paper: PMC12328658
Gene lists read by software from the paper's tables and supplementary files (Rummagene). Names were converted to human gene symbols, whatever the organism studied; row order is not kept.

Column: 41419_2025_Article_7859.nxml-Table_1-Gene_symbol
Genes (8): COL12A1, COL17A1, COL1A1, COL5A2, COL7A1, GAPDH, L1CAM, MMP2
